Source: Rummagene, which extracts columns of genes from supplementary tables. Genes are given as human symbols even where the study used another organism, and not in the table's order.

Genes (155): BIRC3 CASP4 EGFR IRGM DPP8 IRF2 HDAC6 STK4 ANO6 IL13 MDM2 UBR2 CASP1 NLRP3 PRTN3 DDX3X SERPINB1 LY96 MALT1 IL36G NFKB1 APIP CASP8 PYDC2 IRF1 ANXA2 TP63 NOS2 TNF PARP1 VIM NLRP7 TFAM SDHB TRIM31 AIM2 NOS1 P2RX7 ASIC1 IL1B BST2 GBP1 CRTAC1 APOE TREM2 ALK SCAF11 IRF3 CTSG CGAS GSTO1 ATF6 GSDME CHI3L1 PRF1 NLRC4 ORMDL3 RIPK3 GSDMD GZMB MRE11 STING1 NR1H2 ADORA3 LYST AKT1 ELAVL1 SIRT1 MEFV MYD88 HUWE1 BNIP3 BSG CASP9 GSDMB NFE2L2 TLR2 FOXP3 IL32 TLR8 JUN PTEN BRD4 NCR1 AGER MKI67 TET2 ADORA2B ACE2 CASP6 ZDHHC1 VDR BECN1 POP1 CEBPB FGF21 CXCL8 APOL1 CD274 GBP5 GPER1 ZBP1 CAMP PECAM1 PRDM1 NLRP1 ADORA2A NLRP13 UBE2D2 PANX1 CASP3 IL36B CLEC5A CPTP DPP9 TP53 BTK GSDMA CASP5 IFI16 TNFSF13B UTS2 TXNIP BCL2 STAT3 GJA1 DHX9 TUBB6 NLRP6 CARD8 IL13RA2 GSDMC NEK7 IL1RN CD14 SESN2 NLRP9 LRPPRC GZMA PYCARD METTL3 SQSTM1 IL18 BIRC2 ADORA1 FOXO3 EEF2K GLMN CAPN1 HMGB1 CTSV NAIP TLR9 FADD MST1
Column: 7043431.f1.docx-0-pyroptosis_genes
Caption: Pyroptosis-related genes Supplementary Table 1. Top ten hub genes analyzed by cytoHubba. Supplementary Table 2. Correlation of potential drugs and risk lncRNAs Supplementary Table 3  Click here for additional data file

Paper: PMC9587675
